Paper: PMC9995359 (part 3 of 3)
Gene lists read by software from the paper's tables and supplementary files (Rummagene). Names were converted to human gene symbols, whatever the organism studied; row order is not kept.

Column: Table_2.xlsx-cluster_18-gene
Caption: The FindAllMarkers function was used to identify differentially expressed genes (DEGs) across clusters ( **Supplementary Table 2**)  Click here for additional data file
Genes (546): ABHD14B ABHD15 ABI3 ABLIM1 ACOXL ACP5 ACTB ACTG1 ACTN4 ACTR1B ACTR2 ACTR3 ADCY7 ADGRE5 ADGRG1 ADIPOR2 AKAP9 AKNA ALDOC ANKRD12 ANKRD50 ANKRD54 ANTXR2 ANXA1 AOAH AP3D1 APBB1IP APOBR ARB2A ARF4 ARF6 ARHGAP27 ARHGAP45 ARHGDIB ARHGEF3 ARPC1B ARPC3 ARPC4 ARPC5 ARPC5L ARRB2 ASNSD1 ATAD3A ATF7IP ATOSA ATP13A1 ATP6V0A2 ATP6V0E1 ATP6V1H ATP8A1 B2M BAG1 BAIAP3 BAX BBX BCL2A1 BIN1 BIN2 BIRC6 BLTP1 BOD1L1 BPTF BST2 BTG2 CALCOCO2 CAMK4 CAMTA2 CAPG CAPN7 CAPNS1 CAPZB CARHSP1 CARMIL2 CAST CAT CBLB CCDC85B CCL4 CCL5 CCND3 CCR7 CCT2 CD160 CD226 CD244 CD28 CD38 CD4 CD44 CD5 CD52 CD6 CD7 CD74 CD8A CD8B CD96 CDADC1 CDC25B CDC42 CDC42SE2 CDKN1A CDKN1B CEBPZ CEP350 CHD2 CHD3 CISH CLCF1 CLINT1 CLK1 CLNK CLTA CMA1 CMC1 CMTM6 CORO1A COX7A2L CRLF3 CRTAP CRY2 CSRP1 CST7 CSTA CTLA4 CTSA CTSB CTSD CTSW CX3CR1 CXXC1 CYFIP2 CYLD CYRIA CYTH1 CYTH4 CYTIP DBNDD2 DBP DDIT4 DDX5 DELE1 DGKA DGKZ DHRS7 DIABLO DIAPH1 DNAJB1 DNAJC25 DOCK11 DOCK2 DOCK5 DOCK8 DOK2 DTX3L DUSP2 DYNLT1 DYNLT3 EEF1B2 EFR3A EIF1B EIF3A EIF4B ELMO2 ELOVL5 EMC3 EMD EMP3 EOMES EPB41 EPHX1 ERBIN ERLEC1 ESCO1 ETHE1 EVA1B EVI2B EVL EZR FABP3 FAIM FAM89B FASLG FCER1G FCGRT FCMR FGL2 FLNB FMNL3 FTL FYB1 FYN GABARAPL1 GALK1 GAN GATA3 GCSH GIMAP4 GIMAP8 GLIPR1 GLRX GMIP GNB2 GNG2 GNPDA2 GNPTG GOLGB1 GPRC5C GTF2B GYPC GZMA GZMB GZMK H1-4 H2BC21 HCST HERPUD1 HIVEP2 HMGN1 HMGN3 HNRNPA1 HNRNPH1 HNRNPU HOPX HSP90AA1 HSP90B1 ICOS IER2 IFI30 IFITM10 IFNGR1 IGF2R IKZF3 IL12RB2 IL2RB IL2RG IL7R INPP4B INPP5B INPP5D INTS10 IPO11 IQSEC1 IRF1 ISG20 ITGA4 ITGA5 ITGAL ITGAM ITGB1 ITGB2 ITK ITM2C ITPR2 JAK1 JMJD1C KAT6A KDM4C KLF3 KLRB1 KLRC2 KLRD1 KLRG1 KLRK1 KMT2A KMT2C LAMTOR4 LAPTM5 LASP1 LDHB LEF1 LGALS9 LIMD2 LTB LY6E LYST MACF1 MAF1 MAP3K1 MAP4K2 MAPRE2 MARK3 MDFIC MFNG MIDN MLXIP MMD MNDA MOB2 MORC3 MOV10 MROH1 MSN MT-ATP6 MT-CO1 MT-CO2 MT-ND4L MTDH MTPN MYC MYCBP2 MYG1 MYH9 MYL6 NACA NAP1L1 NAPEPLD NBR1 NCOR1 NCOR2 NCR2 NCR3 NDFIP2 NDUFS8 NEIL1 NHERF1 NISCH NOP58 NPDC1 NPM1 NR3C1 NR4A1 NR4A2 NUP210 NUP214 ODC1 OTUD5 PARP8 PCBD1 PDCD4 PDLIM1 PDLIM2 PEBP1 PGK1 PHACTR2 PHC3 PHF3 PICALM PIGT PIK3R1 PIP4K2A PLAC8 PLD3 PLEC PNP PNPLA2 POLR2A PPA2 PPIE PPP1CC PPP1R12A PPP1R15A PPP1R18 PPP1R9B PPT1 PRDX1 PRDX4 PRDX6 PRF1 PRKACB PRXL2A PSTPIP1 PTGDR PTP4A1 PTPN2 PTPN22 PTPN6 PTPRC PVRIG PYURF RAB27A RAB35 RAB4B RAB5C RAC2 RACK1 RALBP1 RAP1B RAP1GAP2 RASA3 RASGRP2 RASSF1 RASSF7 RBBP6 RBM3 RBM8A RCAN1 RCAN3 RCN3 RCSD1 RDH11 RDX REEP5 RFK RGS1 RGS19 RGS3 RHOA RIF1 RILPL2 RING1 RNF125 RPL10A RPL12 RPL13 RPL13A RPL18 RPL23 RPL27A RPL35 RPL36A RPL37A RPL4 RPS11 RPS13 RPS15 RPS21 RPS26 RPS3 RPS4X RPS6KA1 RPS7 RPSA S100A5 S1PR1 SATB1 SCAF11 SCAPER SDF2L1 SELENOF SELENOW SELL SEMA4A SEMA4D SEPTIN11 SEPTIN6 SEPTIN9 SETX SFPQ SFT2D1 SH2D1A SH2D2A SH3BGRL3 SH3KBP1 SHMT1 SIPA1 SKAP1 SLA SLAMF7 SLC25A6 SLC2A3 SLC3A2 SLTM SLX9 SMARCA4 SMARCE1 SMC4 SMC6 SMCHD1 SNF8 SNRK SNTB1 SNX14 SP110 SP140 SPINT2 SPNS1 SPTAN1 SPTBN1 SRGAP3 SRGN SRPK1 SRRM2 SSBP4 SSH1 STARD10 STAT3 STAT4 STK26 STK38 STMN1 STX8 SUCO SYNE1 SYNE3 SYTL1 TAB2 TAGAP TAPBP TBCB TBX21 TCF7 TERF2IP TFPT THEMIS THY1 TIMP1 TMBIM6 TMEM154 TMEM165 TMEM9B TMSB10 TNFSF8 TNRC6B TOMM34 TOP2B TOPORS TP53I13 TPM3 TRAT1 TRIB2 TRIM22 TRMT112 TSC22D1 TSPO TSTD1 TTC3 TXK TXN2 UAP1 UBA2 UBB UBR4 UCP2 UNC119 UNC93B1 UQCC5 USP14 USP48 UTP3 VAMP8 VAT1 VCF1 VIM WBP2 YBX2 YEATS2 YWHAH ZAP70 ZEB2 ZFAND3 ZFP36 ZFP36L1 ZGPAT ZNF292 ZNF512B

Column: Table_2.xlsx-cluster_19-gene
Caption: The FindAllMarkers function was used to identify differentially expressed genes (DEGs) across clusters ( **Supplementary Table 2**)  Click here for additional data file
Genes (436): ABCF1 ABHD14B ABHD15 ACSL5 ACSS2 ACTR3 ADA2 ADGRE5 ADK AHCYL2 AHNAK ANAPC16 ANP32E ANXA1 APOBR APOL5 APRT ARB2A ARF4 ARFGAP1 ARHGEF3 ARPC1B ARRB2 ATP13A1 ATP5MC1 ATP5PF ATP6V0A2 BAG1 BAIAP2 BAIAP3 BHLHE40 BLOC1S4 BLTP1 BST2 BTG2 CALM3 CAMTA2 CAPG CARD19 CARHSP1 CBLB CCDC50 CCDC6 CCDC85B CCDC88B CCL5 CCND3 CCNG1 CCR6 CCR7 CCR9 CD160 CD244 CD27 CD28 CD38 CD3D CD4 CD44 CD48 CD5 CD52 CD6 CD63 CD7 CD74 CD79A CD8A CD96 CDC25B CDCA7L CDK2AP2 CEP57 CFLAR CHCHD10 CHD3 CISH CLASRP CLEC2D CLINT1 CLNK CLTA CMPK1 COQ2 CORO1B COX5A CRACR2A CRYBG1 CSNK1G1 CSRP1 CST7 CSTA CTLA4 CTSA CTSB CTSD CTSW CXCR4 CYBA CYCS CYFIP2 CYLD CYTH1 CYTH4 DBP DCTN1 DDX5 DEK DENND2D DENND4A DGKA DIABLO DIAPH1 DKC1 DNAJB1 DOCK10 DOCK11 DOK2 DTX3L DYNLRB1 EIF2S2 EIF4A2 EMB EML4 EMP3 EPHX1 EVA1B FABP3 FAM174A FAM89B FBXO7 FCER1G FCMR FCRL5 FES FGD3 FIBP FKBP2 FLNA FOS FTH1 FUCA1 FXYD5 FYB1 G6PC3 GABARAPL1 GALK1 GATA3 GBE1 GCSAM GIMAP4 GK5 GLO1 GLRX GMEB2 GMFG GNAS GNG2 GPATCH2 GRAMD2B GRK6 GSTO1 GSTP1 GYG1 GYPC GZMB HIPK2 HMGB2 HMGN1 HNRNPA1 HOPX HPS3 HSCB HSP90AB1 HSPB1 IAH1 ICAM2 ICOS IFNGR1 IKBKE IKZF1 IKZF2 IKZF3 IL2RB IL7R ILRUN INPP5B INPP5D IQSEC1 IRF1 IRF2 ISG20 ITGA4 ITGA5 ITGAE ITGB1 ITGB2 ITGB7 ITK JAK3 JUNB JUND KEAP1 KLF12 KLF3 KLF6 KLRD1 KLRK1 LAMTOR4 LAPTM5 LAT2 LBH LCP2 LDHB LEF1 LIMD2 LIPA LPIN2 LTA4H LY6E MACF1 MAP2K2 MAP3K1 MAP4K1 MAP4K2 MAP7D1 MAZ MFNG MGAT4A MNDA MOB2 MORC3 MRPL32 MRPL57 MT-CO1 MTX2 MUTYH MYCBP2 MYO1F NBN NCR2 NCR3 NDUFB2 NHLRC2 NIBAN1 NIFK NISCH NME1 NME2 NOP10 NOP56 NPDC1 NUCB2 NUDT3 NUP210 ODC1 OGT OXR1 P4HB PAK1IP1 PAK2 PARVG PAXX PDE3B PDE4B PDIA3 PDIA6 PDLIM1 PEBP1 PHPT1 PICALM PIK3R1 PIK3R5 PIP4K2A PLAC8 PLCG2 PLCL2 PLEC PLEKHG5 PLSCR3 PM20D2 PNPLA2 PON2 PPIE PPP1R15A PPP6R1 PRDX1 PREX1 PRKACB PRKCQ PRR5 PRSS57 PSMB2 PTP4A1 PTPN1 PTPN22 PTPRC PUDP PUS1 PVRIG RAB37 RAC2 RAD21 RALGAPA2 RAP1GAP2 RASGRP2 RASSF1 RBM45 RBMS1 RCAN1 RCAN2 RCAN3 RCN3 REXO2 RGS19 RGS3 RHEB RIDA RIPK3 RNASEK RNF125 RPF1 RPL22L1 RPN1 RPS26 RTEL1 S100A10 S100A5 S100A8 S1PR1 SATB1 SDF2L1 SEC11C SEC61B SELENOF SELL SELPLG SEMA4A SEPTIN6 SFT2D1 SH2D1A SH3BP1 SH3GL1 SH3KBP1 SHMT2 SIGIRR SIT1 SLBP SLC25A38 SLC25A5 SLC35F5 SLC44A2 SLC9A9 SLTM SMARCE1 SMCHD1 SMPD2 SNAP23 SNRK SP140 SPCS1 SPG11 SPNS1 SPTAN1 SRSF10 SRSF2 SSBP4 SSH1 SSH2 SSR3 SSR4 STAT3 STAT4 STK38 STRADB STRBP SYNE1 SYTL1 SYTL2 SYTL3 TAGAP TANK TBC1D10C TBK1 TCF7 TCOF1 TECR TGFBR3 THEMIS THY1 TMED9 TMEM154 TMEM165 TMSB10 TMT1A TNFRSF25 TNFRSF6B TNFSF8 TOX TPI1 TPST2 TRA2B TRAFD1 TRAT1 TRERF1 TRIM17 TRIM22 TRIM27 TRIM7 TRMT112 TRMT2A TSPAN3 TSPO TUBA4A UBAC2 UBE2V1 UCP2 UNC93B1 UPB1 UQCC5 VAMP5 VAMP8 VIM YBX2 YEATS2 ZAP70 ZC3HAV1 ZFP36L2 ZGPAT ZMIZ1 ZNF292 ZNF296 ZNF354A ZNF593 ZNF609 ZNF683

Column: Table_2.xlsx-cluster_20-gene
Caption: The FindAllMarkers function was used to identify differentially expressed genes (DEGs) across clusters ( **Supplementary Table 2**)  Click here for additional data file
Genes (373): ABI1 ABRACL ACAP1 ADPGK AHNAK AKAP13 AKAP9 AKNA AMDHD1 ANKRD11 ANKRD12 ANKRD44 ANXA2 AP3B1 ARB2A ARF6 ARHGAP15 ARHGAP27 ARHGDIB ARID1A ARID4B ARPC1B ASH1L ATF7IP ATP2A3 ATP5F1D B2M BAG1 BAZ2A BHLHE40 BLTP1 BPTF CALM1 CALM2 CALR CAPN7 CARMIL2 CCAR1 CCND2 CD164 CD27 CD28 CD3D CD44 CD48 CD53 CD6 CD69 CD7 CD79A CDADC1 CDC37 CDC42 CDKN2AIP CEBPZ CELF2 CEP350 CHD2 CHD8 CIRBP CLINT1 CNN2 CNOT1 CORO1A COX17 CREBRF CRIP1 CRY2 CSDE1 CTR9 CXCR4 CYTH4 CYTIP DCAF5 DDOST DDX17 DDX5 DENND2D DIAPH1 DOCK10 DOCK11 DOCK2 DOCK8 DRAP1 DYNC1H1 EEF1B2 EEF2 EFR3A EHMT1 EIF3G EIF3H EIF3I EIF3K EIF4A2 EMB EMC6 EML4 ESYT1 ETFA FAM117A FAU FBL FLNA FMNL1 FOS FTH1 FYB1 GALK1 GBP1 GLG1 GLS GMFG GOLGB1 GPX1 GTF2F2 H1-4 HERC1 HIF1A HM13 HNRNPA1 HNRNPDL HNRNPH1 HNRNPR HOOK3 HUWE1 ICOS IDH3G IFI30 IFNGR1 IGF2R IL2RB IL2RG IL7R INPP5D IQGAP1 IQSEC1 ITGA4 ITGB1 ITGB7 ITPR2 JAK1 JAK3 JMJD1C JUND KAT6A KDM5A KLF12 KMT2A KMT2C KRT10 KTN1 LBH LBR LCP1 LCP2 LGALS1 LRRFIP1 LSP1 LTB LYST MACF1 MAP4 MAP4K2 MARK3 MAT2A MBNL1 MED15 MGAT4A MGST3 MICU1 MROH1 MRPS26 MT-ATP6 MT-ATP8 MT-CYB MT-ND4L MYCBP2 MYD88 MYL6 NAA10 NACA NCKAP1L NDEL1 NDUFB9 NFATC3 NFKBIA NIPBL NLRC5 NME1 NONO NOP53 NR3C1 NSUN2 NUP210 NUP214 ODC1 OGA OGT OS9 PAFAH1B1 PAXX PFDN5 PHC3 PHF3 PHIP PIAS1 PIK3CD PIK3R1 PIP4K2A PLAC8 PLEC POLE3 POLR2A PPP1R15A PPP1R18 PPT1 PRMT1 PRPF40A PRPF8 PRRC2C PSMB9 PTP4A1 PTPRC RAC1 RAD21 RAP1B RARA RBL2 RBM17 RBM25 RBM26 RBMX RDH11 RDX REEP5 RESF1 RGS1 RIF1 RIPOR2 RNF10 RNF181 RNPC3 RPL10A RPL11 RPL12 RPL13 RPL14 RPL15 RPL18 RPL22 RPL23 RPL24 RPL27 RPL27A RPL28 RPL3 RPL35A RPL36A RPL37A RPL5 RPL7 RPL8 RPL9 RPS11 RPS12 RPS13 RPS17 RPS18 RPS21 RPS23 RPS24 RPS25 RPS26 RPS27 RPS3 RPS5 RPS6 RPS7 RSL24D1 RTN3 S100A10 S100A11 SBNO1 SDHA SELENOW SELPLG SEMA4A SEPTIN6 SERF2 SERINC3 SETD2 SETX SF3B1 SF3B3 SH3BGRL3 SIGIRR SIPA1 SKAP1 SLC25A3 SLC25A5 SLC2A3 SLC38A2 SLC9A9 SMC4 SMCHD1 SNRPD2 SNRPG SNX14 SOD2 SORL1 SP110 SP3 SRGN SRP14 SRSF2 SRSF3 SRSF7 SSR4 STAT1 STAT4 SUPT4H1 SURF2 SYNE1 SYTL1 SYVN1 TAGLN2 TAPBP TAX1BP1 TBC1D5 TBK1 TFAM TFPT THY1 TLN1 TM9SF2 TMED2 TMSB10 TOMM70 TOR1AIP1 TPT1 TRAF3IP3 TRAM1 TSC22D3 TUBA4A TXNIP UBA52 UBB UBE2B UBE2M UBR4 USP15 UTRN VPS13B VPS13D VPS29 VPS4B WASF2 WBP2 WIZ WSB1 WTAP XRN1 XTBD1 YARS1 YEATS2 YWHAB ZAP70 ZCRB1 ZDHHC20 ZFP36L1 ZFP36L2 ZNF207 ZNF217

Column: Table_2.xlsx-cluster_21-gene
Caption: The FindAllMarkers function was used to identify differentially expressed genes (DEGs) across clusters ( **Supplementary Table 2**)  Click here for additional data file
Genes (1057): AAAS ABCB7 ABCF1 ABHD14B ABRACL ACAP1 ACOT13 ACOT7 ACTB ACTG1 ACTN4 ACTR2 ACTR3 ADA ADGRE5 ADIRF ADPRS AHCY AHI1 AHSA1 AIMP1 AK2 ALDH16A1 ALOX15 ALYREF AMDHD1 ANAPC15 ANAPC2 ANKLE1 ANLN ANP32A ANP32E ANXA1 ANXA2 ANXA6 AP1M1 AP1S1 AP1S2 AP2S1 APOBR ARHGAP15 ARHGAP45 ARHGDIA ARHGDIB ARHGEF39 ARHGEF6 ARIH1 ARL4C ARPC1B ARPC2 ARPC3 ARPC4 ARPC5 ARPC5L ASCC3 ASF1A ASPM ATAD2 ATAD5 ATG3 ATIC ATOX1 ATP5F1A ATP5F1B ATP5F1C ATP5F1D ATP5MC1 ATP5PB ATP6V0D1 ATP6V0E1 ATXN7L1 AURKAIP1 AURKB B2M BAIAP3 BAK1 BARD1 BAX BBX BCAS2 BCL2A1 BDP1 BHLHE40 BID BRCA1 BRCA2 BST2 BTG2 BUB1B BZW1 C1QBP CACYBP CALCOCO2 CALM2 CALM3 CALR CAMK4 CANX CAPG CAPRIN1 CAPZB CASP2 CASP8AP2 CBX3 CBX5 CCDC50 CCL4 CCNA2 CCNB2 CCND2 CCNE2 CCNL2 CCR5 CCR7 CCT2 CCT4 CCT5 CCT6A CCT8 CD2BP2 CD37 CD3G CD48 CD52 CD79A CDC20 CDC34 CDC37 CDC42 CDC45 CDC6 CDCA3 CDCA4 CDCA8 CDK1 CDK2 CDK20 CDK2AP2 CDK4 CDKN2B CDKN2D CDKN3 CDT1 CEBPZ CENPA CENPE CENPF CENPH CENPK CENPM CENPN CENPP CENPU CENPW CEP152 CEP55 CEP95 CFAP298-TCP10L CFL1 CHAF1A CHAF1B CHCHD1 CHCHD2 CHD2 CHMP2A CHTF18 CIAO2A CIAPIN1 CIB1 CIB2 CIP2A CIRBP CISH CIT CKAP2 CKAP2L CKAP5 CKS1B CLIC1 CLNS1A CLPP CLSPN CLTA CLTC CMTM3 CMTM6 CNBP CNN2 COMMD4 COMMD6 COMMD8 COMMD9 COPB2 COPE COPS3 COPS5 CORO1A CORO1B CORO1C CORO6 COTL1 COX17 COX20 COX4I1 COX5A COX5B COX8A CREBBP CRIP1 CRIP2 CRTAP CS CSDE1 CSK CSNK1G1 CSRP1 CST7 CSTA CTLA4 CTSD CTSW CUL5 CXCR3 CXCR4 CYBA CYC1 CYCS DAPP1 DAZAP1 DBI DBNL DCK DCLRE1A DCLRE1B DCPS DCTPP1 DDRGK1 DDX1 DDX39A DDX3X DDX5 DEK DHCR24 DHDDS DIABLO DIAPH2 DIAPH3 DIS3 DLGAP5 DNAJC8 DNAJC9 DNMT1 DNPH1 DOCK11 DOHH DPP3 DRAM2 DSCC1 DSN1 DTL DTX4 DUSP2 DUT DYRK1B E2F3 E2F8 ECH1 ECHDC1 EED EEF1A1 EEF1AKMT1 EFCAB8 EFR3A EIF1 EIF1AX EIF1B EIF2S1 EIF2S2 EIF3A EIF3G EIF3I EIF3K EIF4A1 EIF4A2 EIF4A3 EIF4B EIF4G1 EIPR1 ELOB ELOC EMC8 EML4 ENO1 EP400 EPB41 ERH ERP29 ESD ETFB ETNK1 ETS1 ETV2 EWSR1 EXOSC4 EZH2 FABP3 FAM162A FAM89B FANCD2 FANCI FAU FBL FBXO5 FBXO6 FCMR FDPS FEN1 FGD3 FH FHL2 FKBP3 FLNA FNBP4 FOS FTL FUCA1 GABARAPL2 GALE GAPDH GBP1 GDI2 GGCT GIMAP8 GINS1 GINS2 GINS4 GLB1 GLG1 GLOD4 GLRX3 GLRX5 GMFG GMNN GMPS GNAI2 GNAS GNB2 GNG3 GPATCH8 GPI GPX1 GRHPR GSR GSTO1 GSTP1 GTF3A GTSE1 GUK1 H1-4 H1-5 H2AC11 H2AC18 H2AJ H2AX H2AZ1 H2AZ2 H2BC4 H3-3A H3C11 H4C4 HADHA HARS1 HAT1 HAUS1 HCFC1R1 HCLS1 HDLBP HELLS HIKESHI HJURP HK1 HMGA1 HMGB1 HMGB2 HMGB3 HMGN1 HMMR HNRNPA1 HNRNPA2B1 HNRNPA3 HNRNPAB HNRNPD HNRNPF HNRNPL HNRNPLL HNRNPM HNRNPR HNRNPU HNRNPUL1 HOPX HP1BP3 HPF1 HSBP1 HSDL2 HSP90AB1 HSPA2 HSPA8 HSPB1 HYPK ICOS IDH2 IFI30 IFI44 IFT27 IGBP1 IKZF1 IKZF2 IL27RA IL2RB IL7R ILF2 ILF3 ILK IMPA1 IMPDH2 INCENP INPP4B IPO7 IQGAP3 IRF3 ISG20 ITGA5 ITGB1 ITGB1BP1 ITK JAK1 JDP2 JPT1 JUND KCNAB2 KCNH7 KDM5A KHDRBS1 KIF11 KIF15 KIF18A KIF20A KIF20B KIF22 KIF23 KIF2A KIF4A KIFC1 KLF6 KMT2E KNL1 KNSTRN KPNB1 LAPTM5 LASP1 LBH LBHD1 LCP1 LDB1 LDHB LEF1 LEO1 LGALS1 LGALS9 LIG1 LMAN2 LMNA LMNB1 LNPEP LPXN LRP8 LRRC59 LSM3 LSM7 LSP1 LTA4H LTB LY6E MACF1 MAP2K3 MAP3K2 MAP4K1 MAP7D1 MAZ MBD2 MBNL1 MCM10 MCM2 MCM3 MCM4 MCM5 MCM6 MCM7 MDH1 MED15 MED19 MED21 METAP2 MGLL MIEN1 MIS18A MIS18BP1 MKI67 MKKS MLF2 MMP11 MOB4 MOSPD3 MPC2 MPDU1 MRPL10 MRPL18 MRPL20 MRPL22 MRPL27 MRPL39 MRPL40 MRPL41 MRPL43 MRPS11 MRPS12 MRPS34 MSH2 MSH6 MSL3 MSN MT-ATP6 MT-ATP8 MT-CO1 MT-CO2 MT-CO3 MT-CYB MT-ND1 MT-ND4 MT-ND4L MT-ND5 MTCH2 MTDH MTFR2 MTHFD1 MTHFD2 MTPN MTX2 MVD MX2 MYBL2 MYC MYCBP MYCBP2 MYD88 MYL6 MYO1F NAA10 NAA38 NABP2 NACA NANS NAP1L1 NAPEPLD NASP NBL1 NCAPD2 NCAPD3 NCAPG NCAPG2 NCAPH NCBP1 NCBP2 NCOR1 NDC80 NDE1 NDUFA10 NDUFA6 NDUFA8 NDUFB11 NDUFB2 NDUFB3 NDUFB4 NDUFB5 NDUFB6 NDUFB7 NDUFB8 NDUFB9 NDUFS6 NDUFS7 NDUFS8 NDUFV1 NDUFV2 NECAB3 NEDD8 NEK2 NEMF NFKBIA NHERF1 NIBAN1 NISCH NME1 NME2 NMRAL1 NOL8 NONO NOP10 NOP53 NOP58 NOTCH2 NPM1 NR3C1 NRM NSD2 NSL1 NSMCE1 NUCKS1 NUDC NUDT1 NUF2 NUP210 NUP214 NUP37 NUP43 NUP85 NUSAP1 OASL OAZ1 ODF2 OGT ORC6 OSTC OTUB1 PA2G4 PABIR2 PAPOLA PCLAF PCMT1 PCNA PDAP1 PDCD4 PDCD6 PDCL3 PDE4B PDE6D PDIA6 PEMT PFDN1 PFDN5 PFKP PFN1 PGD PGK1 PGLS PHB1 PHC3 PHF5A PIK3R1 PIM1 PKMYT1 PLAAT4 PLAC8 PLK1 PM20D2 PNISR PNP POC1A POLA1 POLA2 POLD1 POLD3 POLE POLE2 POLR2E POLR2G PPA2 PPIH PPIL1 PPIL4 PPM1G PPP1CA PPP1R15A PPP1R18 PPP1R35 PPP4C PPP6R1 PRDX1 PRDX3 PRDX6 PRICKLE2 PRIM2 PRKAR1A PRMT1 PRPF19 PRPF3 PRPF39 PSAT1 PSENEN PSIP1 PSMA3 PSMA5 PSMA6 PSMA7 PSMB1 PSMB2 PSMB3 PSMB4 PSMB5 PSMB6 PSMB7 PSMC1 PSMC2 PSMC4 PSMD1 PSMD12 PSMD13 PSMD2 PSMD3 PSMD4 PSMD7 PSMD8 PSMD9 PSME2 PTBP1 PTGR1 PTMA PTPRC PUF60 PUS1 PYCR3 QDPR RAB1B RAB5IF RAB8A RABAC1 RABL6 RAC1 RAC2 RACGAP1 RACK1 RAD18 RAD21 RAD51 RAD51AP1 RALY RAN RANBP1 RANGAP1 RASA3 RBBP7 RBL1 RBL2 RBM12 RBM15 RBM3 RBM34 RBM8A RBX1 RCAN2 RCC1 RCC2 RDX REEP4 RFC2 RFC3 RFC4 RFC5 RHOG RIDA RIPOR2 RMI2 RNASEH2A RNASEH2B RNASEH2C RNF114 RNPEP RNPS1 RPA1 RPA2 RPL10A RPL11 RPL12 RPL13 RPL13A RPL14 RPL18 RPL19 RPL21 RPL22 RPL23 RPL24 RPL26 RPL27 RPL27A RPL32 RPL35 RPL35A RPL37A RPL4 RPL5 RPL7 RPL8 RPL9 RPS10 RPS11 RPS13 RPS14 RPS15A RPS19BP1 RPS21 RPS23 RPS24 RPS25 RPS27 RPS27A RPS28 RPS4X RPS5 RPS6 RPS7 RRM1 RRM2 RSL1D1 RSU1 RTN3 RUVBL2 S100A10 S100A11 S100A2 S100A5 S100A8 S1PR4 SAE1 SAMSN1 SARAF SARNP SATB1 SDF2L1 SDHAF2 SDHB SEC11A SEC11C SEC13 SEC61B SECISBP2 SELENOW SELL SEPHS1 SEPTIN7 SERF2 SERINC1 SERINC3 SF3B1 SF3B2 SF3B4 SGO1 SGO2 SH2D1A SH3BGRL3 SH3BP1 SHARPIN SHCBP1 SHKBP1 SHMT2 SIVA1 SKA2 SKA3 SKIC8 SLBP SLC15A4 SLC25A5 SLC25A6 SLC29A1 SLC2A3 SLC43A3 SLC44A2 SLC66A3 SLC9A9 SLIRP SMARCA4 SMC1A SMC2 SMC3 SMC4 SMC6 SMCHD1 SNF8 SNRK SNRNP25 SNRNP40 SNRPA1 SNRPB SNRPC SNRPD1 SNRPE SNRPG SP110 SPC24 SPINT2 SPO11 SRA1 SRI SRRM2 SRRT SRSF1 SRSF3 SRSF4 SRSF5 SRSF7 SRSF9 SSBP4 SSH1 SSH2 SSR4 SSRP1 STAT1 STAT4 STMN1 SUCLG1 SUCO SUMO1 SUMO2 SUPT16H SUZ12 SYNCRIP SYNE1 TAB2 TACC1 TACC3 TAF10 TAF15 TAGAP TAGLN2 TAX1BP1 TAX1BP3 TBC1D5 TCF7 TCP1 TECR TERF2IP THEM4 THOC6 TIMELESS TIMM8B TIPIN TK1 TKT TMA7 TMBIM6 TMEM126A TMEM126B TMEM132B TMEM160 TMEM223 TMPO TMSB10 TNFSF8 TNRC6A TOMM40 TOP1 TOP2A TOP3A TOPBP1 TOX4 TPI1 TPK1 TPM3 TPM4 TPR TPT1 TPX2 TRAF3IP3 TRAPPC1 TRAPPC6A TRAT1 TRIM22 TRIM25 TRIM34 TRIP13 TSC22D3 TSPO TTC17 TTC3 TTF1 TTLL12 TTYH3 TUBA1B TUBA4A TUBB2B TUBB4B TUBB6 TUBG1 TWF2 TXNIP TXNL4A TXNRD1 TYMS U2AF2 UBA1 UBA2 UBA52 UBB UBE2A UBE2C UBE2G2 UBE2I UBE2L3 UBE2L6 UBE2N UBE2S UBE2V1 UBR7 UCHL1 UCHL3 UCP2 UFC1 UFD1 UHRF1 UMPS UQCRB UQCRC1 UQCRC2 UQCRFS1 UQCRQ USP1 USP5 UTRN VAMP8 VDAC2 VIM VPS28 VPS29 WBP2 WDR1 WDR76 WDR83OS WRAP73 XAF1 XBP1 YBX2 YPEL3 YWHAB YWHAE YWHAH ZC3HAV1 ZDHHC12 ZFP36 ZFP36L2 ZNF106 ZNF207 ZNF250 ZNF512B ZNF644 ZNG1A ZW10 ZWINT ZYX

Column: Table_4.xlsx-cluster4vsCD4-Supplementary_Table_4_Differentially_expressed_genes_DEGs_of_C4_pct_1_compared_versus_all_other_CD4-dominant_clusters_pct_2
Caption: evident when C4 was compared against all other CD4-dominant clusters ( Figure 3B and **Supplementary Table 4**)  Click here for additional data file
Genes (329): ABI3 ACIN1 ACTB ACTG1 ACTN1 ACTR3 ADD3 AHNAK AKAP13 AKAP9 ANKRD11 ANKRD12 APOBR ARHGAP27 ARID4B ARIH1 ARPC4 ASH1L ATAD3A ATF7IP ATRX BBX BCL2A1 BCLAF1 BIRC6 BLTP1 BST2 BTG2 CALY CAPN7 CARHSP1 CAT CBLB CCND2 CCND3 CCR7 CCR9 CD164 CD27 CD4 CD44 CD5 CD52 CD6 CD79A CD84 CEBPZ CEP350 CFAP298-TCP10L CFL1 CHD3 CISD3 CISH CLASRP CLEC2D CLIC1 CLTA CMA1 CMC1 CMTM6 CNTRL CORO1A COX8A CPT1A CREBBP CREBRF CRIP1 CRLF3 CSRP1 CSTA CTLA4 CTSB CXCR3 CXCR4 CYFIP2 CYLD CYTH1 DCTN1 DDX3X DDX5 DDX6 DOCK11 DOCK8 DOK2 EPHX1 ERBIN ESCO1 ETHE1 EXOC4 FAR2 FCMR FGD3 FNBP4 FOXP1 FYB1 GABARAPL2 GALNT12 GALNT17 GBP1 GGTA1 GIMAP4 GLG1 GLIPR1 GLRX GNPDA1 GOLGB1 GPX1 GSDMA GTF3A GZMK HBS1L HCST HERC1 HERPUD1 HIF1A HIVEP2 HIVEP3 HLTF HMGB2 HMGN1 HMGN3 HNRNPA1 HNRNPH1 HOPX HSP90B1 HSPA5 HSPA8 HUWE1 IAH1 IGFLR1 IL12RB2 IL16 IL18R1 IL2RB IL7R INPP4B INPP5D INTS10 ISG20 ITGB1 ITK ITM2C ITPR2 JMJD1C JUNB JUND KAT6A KDM5A KIF21B KLRG1 KLRK1 KMT2A KMT2C KMT2E KRT18 LBH LDHB LEF1 LGALS1 LIMD2 LNPEP LTB LUC7L2 LYST MACF1 MAP3K1 MAPRE2 MARK3 MBTPS1 MCL1 MCUB MED15 MGST3 MRPL32 MRTFA MT-ATP6 MT-CYB MT-ND1 MT-ND2 MT-ND3 MT-ND4 MT-ND4L MVB12A MYCBP2 NAPEPLD NDFIP2 NEIL1 NIPBL NISCH NME1 NOP10 NR3C1 NSD3 NUCB2 OTUD5 PABPC1 PDLIM1 PEBP1 PHC3 PHF3 PHPT1 PIK3R1 PLAAT4 PLAC8 PLIN2 PM20D2 PNISR PNPLA8 POLR2A PPM1D PPP1CA PPP1R14B PPP1R18 PRKCQ PRR5 PRRC2C PSMB9 PTGDR PTP4A1 PTPRC PUM1 RAB1B RAB25 RAB27A RACK1 RAF1 RANBP2 RASA3 RBBP6 RBM33 RBM39 RCAN3 RCN3 RESF1 RGS1 RGS10 RGS19 RPL3 RPL7A RPLP0 RPS10 RPS18 RPS23 RPS24 RPS26 RSF1 RSRC2 S100A10 S100A11 S100A5 S100A8 SCAF11 SEC61B SELENOW SELL SEMA4D SERINC1 SERINC3 SETD2 SETX SF3B1 SH2D2A SH3BGRL3 SH3KBP1 SLC2A3 SLC38A2 SLC9A9 SLTM SMARCC1 SMC4 SMC6 SMCHD1 SNX10 SNX14 SOD2 SP110 SP140 SPTAN1 SPTBN1 SRRM2 SRSF10 SRSF5 SSH2 SSR4 STK17B STK38 STK4 STMN1 SUN2 SYTL3 TAB2 TAPBP TBC1D5 TCEA3 TCF7 TERF2IP TFPT TLK1 TMBIM6 TMEM154 TMT1A TNRC6B TOP2B TOPORS TPM3 TPT1 TRA2B TRAT1 TRIM22 TSPO TTC3 TTC31 TXNIP UBE2H UNC93B1 UTP3 UTRN VASP VIM VPS13B VPS13D VSTM1 WBP2 XRN1 YEATS2 ZC3HAV1 ZNF217 ZNF292 ZNF683

Column: Table_3.xlsx-cluster2vs3-Supplementary_Table_3_Differentially_expressed_genes_DEGs_between_the_two_naïve_CD4-dominant_clusters_C2_pct_1_and_C3_pct_2
Caption: CCR7, SELL, KLF3, and IL7R (15–18) compared to C3 ( Supplementary Figure 2 and **Supplementary Table 3**)  Click here for additional data file
Genes (35): ACTN1 ATP10A CAPG CAST CCR7 CSTA CTSA DDIT4 EIF2S3 HOMER2 HSPB1 IL4R IL7R KLF3 MT-ATP6 MT-ATP8 MT-CO1 MT-CO3 MT-CYB NAPEPLD NEIL1 PIK3IP1 PLAAT4 PLCL2 RGS1 RPS24 SELL SELPLG SMPD2 STRADA TAGAP TMSB10 TTC31 TXNIP ZNF512B

Column: Table_5.xlsx-cluster14vsCD8-Supplementary_Table_5_Differentially_expressed_genes_DEGs_of_C14_pct_1_compared_versus_all_other_CD8A-dominant_clusters_pct_2
Caption: CCR7, and CD28 when compared with all other CD8A-dominant clusters ( Figure 4C and **Supplementary Table 5**)  Click here for additional data file
Genes (165): ABI3 ABRACL ACTB ACTG1 ACTN4 ADAM17 ADGRE5 ADGRG1 AHNAK AOAH APOBR ARHGEF3 ATP6V0E1 BCL2A1 BIN1 BIN2 CAMK4 CAPG CAPZB CCDC167 CCDC88B CCL4 CCL5 CCND3 CCR7 CD160 CD28 CD38 CD69 CD79A CD8B CD96 CDC25B CDKN1A CISH CLNK CLTA CMA1 CNN2 CORO1A CRIP1 CST7 CTSA CTSD CXXC1 CYTIP DIABLO DOK2 EPB41 EZR FABP3 FAIM FASLG FCER1G FCMR FLII FLNA FMNL1 GALNT17 GGTA1 GLRX GMIP GYG1 GZMA GZMB GZMK H1-4 HERPUD1 HMGB1 HMGN1 ICOS IFNGR1 IKZF3 IL12RB2 IL17RA IL18R1 IL2RB IL7R IRF1 ITGAE ITGAM ITGB2 ITGB7 ITM2C JAK1 KLF3 KLF6 KLRB1 KRT18 LGALS9 LSP1 LTA4H LTB MOB2 MT-ND4L MTPN MYC MYL6 MYO9B NBEAL2 NCR2 NCR3 NFKBIA NIBAN1 NISCH ODC1 PCBD1 PDCD4 PDE4B PFN1 PICALM PIGT PIP4K2A PLAC8 PLD3 PPP1R12A PPP1R9B PRF1 PTGDR PTPN22 PTPN6 PVRIG RGS1 RGS14 RPL12 RPL13A RPL36A RPLP0 RPS10 RPS11 RPS15 RPS18 RPS24 RPSA S100A5 SDF2L1 SH2D2A SH2D3C SH3BGRL3 SIPA1 SLAMF7 SLC25A6 SNRK SNTB1 SPINT2 SSBP4 STARD10 SYNE1 SYTL1 TAGAP TBX21 TGFB1 THY1 TNFAIP3 TOX TRAT1 TRIM22 TSPO UNC119 UNC93B1 VIM YPEL3 ZAP70 ZFP36 ZFP36L2
